Paper: PMC13714515
Gene lists read by software from the paper's tables and supplementary files (Rummagene). Names were converted to human gene symbols, whatever the organism studied; row order is not kept.

Column: Table1.docx-0-Code; Table2.docx-0-Code
Genes (5): MAB21L3, CENPX, DIO2, UBA7, ACKR2
